Source: Rummagene, which extracts columns of genes from supplementary tables. Genes are given as human symbols even where the study used another organism, and not in the table's order.

Genes (6): ALK, EGFR, ERBB2, NTRK1, RET, ROS1
Column: sj-docx-1-tam-10.1177_17588359251405616.docx-0-Mutation

Paper: PMC12719587
